Paper: PMC3433487
Source: Rummagene, which extracts columns of genes from supplementary tables. Genes are given as human symbols even where the study used another organism, and not in the table's order.

Column: pone.0044027.pdf-0-Unnamed_3
Genes (6): BGLAP, BMP2, IGF1, RUNX2, TNFRSF11B, TNFSF11
